Paper: PMC11683234
Source: Rummagene, which extracts columns of genes from supplementary tables. Genes are given as human symbols even where the study used another organism, and not in the table's order.

Column: main.nxml-Table_2-Target_Genes
Genes (20): ARF6, CD274, CDCA3, CXCL16, CXCL3, FGF5, FSCN1, GOLM1, H2AX, KIF3A, KLF5, MAP3K1, NRAS, PLD5, RUNX3, SMAD4, SOX2, TGFBR2, TP53, WNT2B
